Source: Rummagene, which extracts columns of genes from supplementary tables. Genes are given as human symbols even where the study used another organism, and not in the table's order.

Genes (54): ABCA13, ACSF2, ACSM3, ADGRF1, ANKRD50, AQP5, AURKAIP1, BCL2L15, CALML5, CAMSAP3, CFAP45, CLIC5, CRELD2, CYP2S1, DERL3, ECM1, EIF4H, EVPL, FBN1, FOXA2, GRHL1, HNF1B, HORMAD1, IGSF9, IVL, KIF26B, KPNA6, LNX1, LRRC31, MARCKSL1, MUC5AC, MYEOV, NECTIN4, PLA2G4F, POU3F2, PRB3, PRRC2C, PRSS22, PTPRZ1, RCOR3, SCTR, SESTD1, SFTPB, SLC50A1, SLC6A11, SOX4, SRPX2, STK32A, SULF1, THBS2, TMSB4X, TUFT1, ZNF322, ZNF33A
Column: Supplementary_Data2.pdf-1-C9ORF135

Genes (56): ABCC6, ACOXL, AIFM1, ANXA3, AP1S1, ARHGAP12, CATSPERG, CBX3, CCSER1, CFAP221, CGNL1, CHMP4C, COL4A3, CORO2A, DOK4, DPP4, EPB41L4A, EPOR, ETV4, EVPL, GALE, GDE1, GGTLC1, HKDC1, HSD17B6, ICAM5, MACC1, MAGI3, MAL2, MESP1, MRM2, NAPRT, NETO2, NMNAT2, NREP, NUBP1, OCLN, PALM3, PDZK1IP1, PIGP, PLA2G10, PLIN5, PLLP, PON3, PPCS, PPT1, SCNN1D, SH3BP5L, SLC22A3, SLC41A2, SULT1C2, TMEM54, TNFSF15, UBQLN4, VMAC, ZNF888
Column: Supplementary_Data2.pdf-2-SLC34A2

Genes (59): ABCC3, ACOT13, ACSF2, ARHGEF16, ARHGEF38, B3GNT8, BMF, CCDC112, CEP104, CES3, CLASP1, CLPX, CPTP, DARS2, DHX29, EGFR, ERBB3, ERMAP, FH, GPR39, HABP2, HAS3, HOPX, HPN, LAD1, LAMTOR2, LGR4, LPIN3, MAP7, MET, MREG, PAQR6, PC, PIGM, PIGR, PRR15L, PRSS8, RAB17, RAB25, RABL3, REPS2, RIT1, SCEL, SLC25A43, SPR, SPRED1, TFCP2L1, TMEM150A, TMEM63B, TMPRSS2, TMPRSS3, TOM1L1, UGGT1, WDFY3, ZNF117, ZNF22, ZNF766, ZSCAN31, ZSCAN32
Column: Supplementary_Data2.pdf-3-AGR3

Genes (59): ABCC4, ADGRF5, ALG8, ARHGEF19, BBC3, CXADR, DCAF12, DNASE1, EHHADH, ERI2, EVPLL, G6PC3, GHITM, GPC4, GTF3C4, HOXD1, HSD11B2, IL17RE, KCNJ15, KDF1, MAP3K13, MAP3K9, MEGF9, METTL16, MYO9A, NAXE, NDUFB5, NKX2-1, NPL, PMVK, POLR2H, PRUNE1, PTK6, PTPN13, PTPN3, PTRHD1, PYCARD, RAB40C, RAMP1, RBMS2, RCC1, S100A14, SCNN1B, SERINC2, SEZ6L2, SHH, SHROOM3, SLC52A3, SMPDL3B, SNX30, SPOPL, SYNJ2BP, TMEM52, TSPAN13, UNC13B, ZMYM4, ZNF561, ZNF594, ZNF623
Column: Supplementary_Data2.pdf-4-SLC25A32

Genes (59): ADGRG6, ALAD, ATP13A4, BLVRA, BMP3, CALML6, CDH1, CDKL2, COQ5, DBP, DCBLD2, DPP9, EFL1, ELOVL1, EPHA10, ESRP2, F8A1, FUT2, HSD17B11, IRX5, LYSMD1, MBIP, MMP15, MTUS1, NDUFAF1, NFRKB, NHEJ1, NHSL1, NUP210L, PDE4C, PLEKHG4, POMT2, PRKCZ, PTAR1, PTER, RAB27B, RNF13, RNPEPL1, RORC, SINHCAF, SLC25A23, SLC35B3, SMURF2, SPIRE1, SYTL2, TAF12, THAP8, THBS3, TMCC1, TOP1MT, TOX3, TRPM4, TSEN34, TSPAN15, USO1, USP44, ZDHHC4, ZNF552, ZNF823
Column: Supplementary_Data2.pdf-5-SPRY2

Genes (59): ASH1L, B3GALT6, BCAP29, CEBPA, CGN, COL10A1, COX15, CTTN, DCBLD1, ESRP1, ESYT3, EVI5L, FAM3B, FAXDC2, GGCX, GLB1L3, GMEB1, GRB7, KLHDC2, LIG1, MAP4K5, MPDU1, MPZL3, MSLN, NELL1, NOS1AP, OR2A7, OSGEP, OTULINL, PAWR, PLS1, PPP2R5E, PSMG3, R3HDM1, RAB9A, RNPS1, SCAMP3, SFT2D3, SLC29A2, SLC35F5, SMAD5, SMC4, SPPL2A, STEAP3, STN1, SVBP, SYNE4, TLR2, TMEM243, TP53, TRIM68, UBE3B, USP6NL, VDR, VPS72, ZBTB11, ZNF689, ZNRF2, ZSWIM4
Column: Supplementary_Data2.pdf-6-PRSS16

Genes (58): ADAP2, AKAP8, ANKRD13C, ARHGAP24, ASF1B, ATG4D, ATL2, BLOC1S3, CAMK1D, CDK18, CLIC3, CLIC6, CLPB, COA1, COG1, COG7, COL4A4, CPM, DAPK1, DHX32, DPY19L1, EPB41, ETV1, EXOSC2, FAM117B, FBXO11, GALNT10, IKZF2, ITGB6, KIAA1958, KRT80, LARP7, LYG1, MACO1, MFSD6, MLPH, MNX1, MYO1B, NECTIN3, OPHN1, OXR1, POLDIP2, PYGO2, RNF14, RPUSD1, SLC9D1, SLFN5, SOWAHB, ST3GAL5, SURF2, TADA1, TEP1, TMED7, TRAPPC3, TSTD1, ZCCHC17, ZNF319, ZNF718
Column: Supplementary_Data2.pdf-7-TNNT2

Genes (59): ACTB, AGPAT2, APEX1, CD2AP, CDC73, CDIPT, CEP70, CST1, DNAJC19, DUOXA1, EPS8L2, FCER1A, GALNT3, GALNT7, GANC, GDF15, GOLT1A, H2AC21, LAPTM4B, LMF1, LSM4, MAGI1, MCM9, MIER3, MKNK1, NMT1, OPLAH, P3H2, PAM, PFKM, PIK3CA, PPP1R9A, RAP1GAP, RBBP5, RBM45, ROGDI, RPAIN, RPP30, RPRD2, RRN3, SDR16C5, SHROOM2, SLBP, SLC33A2, STAG2, STXBP1, SYNRG, SYT17, TMEM125, TMEM163, TMEM168, TNNC1, TPBG, TXNDC17, USP54, VPS45, ZBTB33, ZDHHC16, ZNF696
Column: Supplementary_Data2.pdf-8-ZNF441

Genes (57): ACER3, ANKRD29, ARRB1, ARRB2, ATP1B1, BEND3, BEX2, C1GALT1, C4BPA, C5, CCDC14, CMPK2, CNKSR1, COMMD7, CYRIB, DNAJC11, DSTYK, DTYMK, ELOA, ENPP4, GEMIN4, GOLGA5, HAUS4, HDAC11, HECTD3, HLA-DQB2, KLHL17, KLHL3, LDAF1, MED13, MSH2, MYCBP2, NECTIN4, NIPAL3, PNPLA6, POLA2, PON2, SDHAF3, SDHAF4, SENP8, SIRAL1, SLC39A8, SPG21, SPNS1, SPPL3, SPTLC3, STX19, TMEM186, TMEM35B, TMEM9, TPRA1, TPRG1L, WDTC1, ZBTB41, ZNF185, ZNF362, ZSWIM9
Column: Supplementary_Data2.pdf-9-APPBP2

Genes (60): AAAS, ACOX1, AFMID, ANO5, CAPN3, CCDC117, CCP110, CEP95, CLDN12, COASY, CUEDC1, DIPK1B, DNA2, ECHDC1, EFNA1, EPHB3, FAM174B, FMNL2, FMO5, FOLR1, HDDC2, IRX2, ITGB8, KCNS3, KLHL24, METTL25B, METTL26, MPZL2, MROH6, MYCL, NDNF, NHS, PGAP3, PIP5KL1, PLEKHM3, POGK, POP5, PPP2R3A, PPP5C, RAI14, RNF135, RPP21, RPUSD3, SCAF4, SDC1, SH3RF2, SHTN1, SIRT6, SRD5A3, STX3, TMEM128, TNNI3, TP53I3, UCHL5, UTP23, VSIG2, WDSUB1, WRAP73, ZC3H7A, ZNF526
Column: Supplementary_Data2.pdf-10-TMEM234

Genes (59): ABCA3, AGPS, AKR1C3, ALDH16A1, ALG3, ANKDD1B, ANKRD22, AP1M2, BSCL2, CD24, CKLF, CTSE, DNM1L, DOK1, EEF2K, EME2, EPHB4, FAAP100, FAM184A, FANCE, FCHO2, FHIP1A, LLGL2, LZTS3, MED14, MND1, MPI, MYO19, OCIAD2, PACSIN3, PCTP, PKHD1, PODXL2, POGZ, PROM2, PSD4, RAB33B, RCC1L, SESN2, SGF29, SHC3, SLC22A31, SLC25A16, SLC44A5, SLC66A3, SORBS2, SPTB, STK39, STX7, TICAM2, TMCO6, TMEM192, TPX2, TUBGCP3, UBAP2L, UBE2J2, XYLT2, ZNF554, ZSWIM5
Column: Supplementary_Data2.pdf-11-BFAR

Genes (60): ACBD5, ACHE, APBA1, ARMC7, BCAT2, BOK, C1GALT1C1, CCDC43, CCNB1IP1, CEP135, CLEC12A, CLIC2, CMTM8, CNST, COIL, CYB561, E4F1, ELP1, ENTREP3, ERLIN1, FAH, GSTO2, HINFP, HINT3, INAVA, ITSN2, KAT8, ME1, MFN2, MIS18BP1, MST1R, MYO5C, NDE1, NOC3L, OSBPL2, PEX11B, PEX19, PLAAT3, POF1B, POU2F3, POU5F2, PRKAB1, PSMD3, PYCR1, RPAP2, SKA2, SLC12A7, TAB2, TMEM53, TMEM69, TMPRSS13, TOR1A, UBFD1, USB1, USP48, VCF2, WDR83OS, ZMYND19, ZNF211, ZNF444
Column: Supplementary_Data2.pdf-12-SEC22C

Genes (58): ABCD3, ACACA, AFDN, ANKIB1, ANKRD49, ANTKMT, ASB3, AXIN1, CASP6, CHMP4A, COX16, DBF4, DEPDC5, DHX34, DHX9, EIF2A, ENGASE, ERI3, ERV3-1, FOXQ1, GLS, H2BC9, HIRIP3, INAFM2, KANSL1, KMT2B, MKRN2, MTO1, MTX2, MYL6B, NMRAL1, OSTM1, PMM2, RANBP17, RBM41, RBM47, RPAP1, SELENBP1, SEPSECS, SERAC1, SERTAD4, SFTPD, SLC25A46, SMPD3, SPINT1, SPSB2, SUMO1, TBC1D8, TMEM101, TMEM185A, TRMT1L, TSC22D4, UBTD1, UGGT2, VEPH1, XRRA1, ZFP41, ZNF512B
Column: Supplementary_Data2.pdf-13-BRD8

Genes (59): ACAT1, ACSL5, AGBL5, AGFG1, AIF1, ANKRD65, AP5S1, ATP6V1A, BLTP2, CACNA2D2, CADM4, CAPN7, CCNG1, CIAO2A, COPS4, CTCF, DHX15, DNMT3A, DYNC2I2, ENY2, FBXO45, FBXW11, GGACT, GOLPH3L, GPR160, GRAMD2A, GRHL2, HLA-DRA, HPRT1, HSDL2, KIAA1217, LSR, MAPK8IP3, MAST4, MED1, MED22, MUC1, NCEH1, NFXL1, NMB, NUDT17, PCDHB5, PDPK1, PDSS2, PI4KB, PLEKHA7, PLEKHJ1, PLXDC1, RBBP9, RBM27, S100PBP, SNX25, TDRD7, THOC6, VKORC1, VWA2, ZNF254, ZNF7, ZSCAN26
Column: Supplementary_Data2.pdf-14-PIP5K1A

Genes (60): ADPRHL1, ASB16, ATAD3C, CACNA2D3, CCDC120, CCNG2, CIAO3, CLCN5, CLN6, CNOT1, CTPS2, DDAH1, DTNB, EBPL, EDRF1, ENTR1, EPCAM, FAHD1, FMN1, FZD5, GTF3C3, HIPK2, HUS1, IGF2R, KIFC3, LCMT1, MIPOL1, MRGBP, MTFR1L, NADK, NCLN, NEMF, NSL1, OTUD7B, OVOL2, PCGF2, PICK1, PLPP2, PRPF3, PRSS12, RHBDL2, RTN2, SLC22A15, SLC48A1, SMIM20, SMYD3, SSU72, STK26, TBC1D16, THOC5, TMBIM4, TMEM98, TOE1, TRNAU1AP, UTP11, VPS36, WDR75, XAF1, ZBTB6, ZNF785
Column: Supplementary_Data2.pdf-15-CTNNBIP1

Genes (58): AGO4, AJUBA, BLTP1, CARD6, CCL28, CNOT2, CRYM, CWF19L2, CYP4X1, DCUN1D2, DDO, DUSP12, EDC4, ERCC3, EXT2, FAAH, FAM24B, GID8, IDH3G, INSIG2, ISCU, ISY1, ITPR2, KLHDC9, LBHD1, LRATD2, MAPK3, MDM2, MGRN1, MKRN1, MSRB1, MSTO1, MTERF2, NDUFS4, NFYA, NT5E, PALB2, PLEKHN1, PPIE, PRICKLE4, PRKCD, PSMA3, RAD54B, RNF43, ROS1, SAMD12, SLC31A1, SMYD4, TAF1B, TBC1D24, TCAF1, TMEM160, TMLHE, TPRKB, UBE2K, VAMP3, VPS29, ZNF124
Column: Supplementary_Data2.pdf-16-RILP

Genes (60): AUP1, BCKDHA, CDC50B, CEACAM1, CNPY2, CPEB4, DROSHA, EPB41L5, FBP1, FERMT1, FIBP, FIG4, FKBP1A, GALK2, GCC2, GORASP2, HECW2, HEY1, HLA-DPB1, IFNGR1, INTS11, ITPRID2, JKAMP, KCTD14, LAMP3, LRRK2, MDN1, MMS19, NAGS, NCSTN, NFYC, NTN4, NUP35, OSBPL10, PFKFB2, PIBF1, PIGK, PIK3CB, POLR2G, POMGNT1, PUM1, RBPMS, RDH13, RFC1, SCD, SCNM1, SLC25A45, SNX18, SPATC1L, TBC1D14, TIMM22, TMEM8B, TONSL, TRAPPC2, TRMT6, TRPT1, XRCC2, ZDHHC17, ZNF484, ZNF618
Column: Supplementary_Data2.pdf-17-MED6

Genes (57): APC, AQP5, ATF7, CCDC159, CCNL2, CERS2, CFI, CREB3L1, CTSO, CUL9, DAPK3, DEDD, DTWD1, EFNA4, EXOC6, EXOSC4, FCGRT, GID4, GTF2H5, H1-0, ICE1, JPT1, KCNC3, KIF13A, KIFAP3, KRTCAP3, LRRCC1, MAN2B1, MBNL3, MCCC2, MPND, NUDCD2, NUDT5, PANK3, PANK4, PHLDA3, PPP2R5A, PXYLP1, RGL3, RNF103, RNFT1, SFTA2, SIRT5, SKIC8, SLC16A11, SNRNP25, TGDS, TMEM209, TRIM32, UBAP1, VPS52, YWHAB, ZDHHC9, ZFAND1, ZNF587B, ZNF664, ZNF710
Column: Supplementary_Data2.pdf-18-AGO1

Genes (57): ABHD12, AMMECR1L, ANKRD13B, ARHGAP22, ASF1A, BCL9, CAMSAP2, CASD1, CDCP1, CHRNB1, COQ7, DCLRE1C, DNAJC17, DPY30, EFNB1, ENOX2, FAM76B, FBXL8, GNA14, H4C4, HIBADH, HOOK2, HOXC9, IFT172, IFT80, ING4, JUP, LIPH, MALL, MARVELD2, MSH6, MUTYH, NDUFB10, PARM1, PCYOX1, RECQL5, RFX5, RHOBTB2, RIMS3, SLC39A7, SMCO4, SMIM22, SNAPIN, SNX14, TAPT1, TBC1D7, TBCD, TBL3, TKT, TMEM184C, TMEM41B, TULP4, USP35, WASHC5, ZFYVE19, ZNF213, ZNF517
Column: Supplementary_Data2.pdf-19-THYN1

Genes (59): ANKRD24, ANO8, APIP, BOP1, BSPRY, CCDC186, CENPB, CEP63, CMTM4, COPB1, CRAMP1, CRB3, CYB561D2, DCUN1D1, DDB2, DYM, ENC1, F2RL1, FAM174C, FARS2, FBXL20, FCGBP, GLCE, GTPBP4, INPP5B, MERTK, METTL18, METTL2A, MMP24, MNDA, MYO1D, NCOR1, NHSL3, NQO1, PCDHGA4, PDE4A, PDP2, PEX2, PHACTR4, PHC3, PITPNM3, POLE3, RCN1, RSPRY1, SCRIB, SDHB, SLC39A11, SPECC1L, SUSD2, THAP3, THOC7, TMC4, TMED1, TMEM238, TRAPPC1, TXNRD3, UQCC2, ZBTB7B, ZNF443
Column: Supplementary_Data2.pdf-20-FDX2

Genes (59): AIG1, ALDH3A2, APPL1, ATF7IP, B4GAT1, BAZ2A, BEX4, CLDN3, CTTNBP2NL, DNAJC13, DPM3, DTD2, FAM89B, FARP1, FBXO6, FGD6, GFER, GPBP1L1, HCCS, HDAC4, IAH1, IFIT3, INCENP, LDOC1, LRRC37A2, LRRC45, LTA4H, MANBAL, MFSD2A, MIMS2, NF2, NFS1, NRIP1, NTHL1, NUDT16, PAFAH1B3, PLA2G12A, POLG2, POLR3A, PPARA, PPP1R13B, RAB15, RMND5B, SHROOM4, SIPA1L3, SLC25A35, SRPK1, SWI5, TATDN1, TCEAL8, TMEM134, UBL4A, WDR18, WWC2, ZFP62, ZFYVE1, ZNF140, ZNF528, ZNF747
Column: Supplementary_Data2.pdf-21-NUB1

Genes (58): AGAP9, AP3S2, ATP11A, ATP7A, BICDL2, CAPG, CDC42BPA, CENPL, CHKA, CIART, CIZ1, COPB2, COX7A2L, CRELD1, CRNKL1, CTC1, DHX58, EIF4EBP2, FHIP2A, FLRT3, FNDC10, FXYD5, GPLD1, GRHL1, GSAP, HLCS, HYI, KANSL2, KCNQ3, KITLG, LARP4B, LRMDA, LRRC27, MED12, MTERF3, NCBP2, NDUFB9, NOL6, NOL7, OTUD3, PCDHB16, PTPN4, PTPRG, RAB2A, RECQL, RFNG, RNF214, RWDD2B, SEC23IP, SETX, SHISA4, SMC3, SPTLC1, TAF8, TMED8, TTC19, USP1, YTHDF2
Column: Supplementary_Data2.pdf-22-CAMK2D

Genes (60): ACAP3, AFTPH, AKAP8L, ALG5, ARHGEF35, ARRDC1, BAZ1A, BLNK, BLTP3A, CCDC102A, CD1A, CMBL, COMMD9, CUL1, DDX19B, EFCAB14, EPHA2, GABRE, GFM2, HBP1, IDO1, IMPDH2, INTS3, KHDC4, KIF5B, LANCL3, LGALS2, LRRC14, MAPKAPK5, MCTP2, MED4, MGLL, NAA50, NATD1, NET1, NIT1, NTPCR, PRR36, RAB27A, RABIF, RER1, SEPHS2, SH2D3A, SPICE1, SRBD1, SRSF10, SZT2, TOX4, TPD52L1, TRAP1, TTC33, UBN1, UHMK1, URGCP, USF1, USP53, WLS, ZFP91, ZNF25, ZNRD2
Column: Supplementary_Data2.pdf-23-PGM2L1

Genes (59): ATAD1, BNIP3, CAMTA1, CCDC93, CD207, CDH24, CEP290, COX18, DCPH1, DENND6A, DLX3, ELF2, ELP6, ERICH2, FAM193A, FAN1, FLAD1, FOXP4, GATAD1, HADHA, HCFC1R1, HECTD4, HSPB1, IDNK, KLF7, LMO7, MAPK14, MARF1, MCCC1, MCPH1, MNMIP1, MSI2, MYO6, NAA60, NBEAL1, NCAPD3, NSMCE2, NSUN4, OSBPL11, PAK1, PAOX, PARP12, PAXX, PPP1R7, RALGPS1, RHOBTB1, RNF113A, SLC30A6, SNF8, TAF6, TEX2, THAP11, TMC7, TMEM106B, YAE1, ZNF133, ZNF248, ZNF358, ZNF496
Column: Supplementary_Data2.pdf-24-NUP205

Genes (58): ANP32E, AQP3, AQP6, ARB2A, ARHGEF26, BGLAP, CAPN8, CCNJL, CISD3, CNKSR3, CREB3L4, CSNK1G3, DHPS, DIS3L, DNAAF4, DSG2, DYNC1LI2, EMP2, EMSY, EPRS1, ESCO1, F11R, GATAD2B, GBA1, GTF2IRD1, IBTK, KMT5B, LRBA, NARF, NIPSNAP2, NIPSNAP3A, NPEPL1, PGM1, PTBP3, RAB5IF, RMI1, RNASE1, RSBN1L, RTP4, SAMD4A, SH3RF1, SLC39A1, SLC49A4, SLC67A1, SMIM31, ST3GAL6, TASP1, TBC1D2, THUMPD1, TIGD6, TMEM116, TMEM265, TMEM87B, VPS25, VPS35L, VPS54, WTIP, XRCC4
Column: Supplementary_Data2.pdf-25-THOC2

Genes (59): AAR2, ABAT, ABCC10, ADGRF1, BAIAP2L1, BCS1L, CCDC137, CCDC6, CHIC1, COA8, CPA6, CREG1, DHDDS, DMTF1, DPP8, DUSP23, ENOPH1, ENTPD3, FZD6, GSDMB, GTPBP10, GYS1, HACD3, IDH2, IFI44L, IGSF6, IPO13, KLHL12, KPNA3, LEMD2, LMTK1, LZIC, MED8, MINDY1, MNAT1, MX2, P2RX4, PAFAH2, PCK2, PGAP6, PIAS4, PTPRU, RBCK1, RCE1, REEP3, RUVBL1, SAR1B, SCRN3, SHARPIN, SLC4A2, SNX27, TAMM41, TC2N, TFB2M, TMEM62, VIPAS39, WDR33, YARS1, YIPF4
Column: Supplementary_Data2.pdf-26-OFD1

Genes (59): ADAM10, AGPAT4, ATF6B, BAHCC1, BCKDK, CAMLG, CAPRIN2, CDS1, CTHRC1, DAPK2, EI24, EMC3, EXOSC5, FAAP20, FN3KRP, GARRE1, H3C8, HNMT, IFNAR1, KLHL35, MACROH2A1, MAPK9, MESP2, MGST1, MIEF2, MTLN, NLK, NRSN2, PDZD2, PGPEP1, PHC2, PIK3R3, PLEKHA1, POLL, RASA1, RDH14, RIMKLA, RNF114, ROBO1, SIX1, SLC1A2, SLC25A13, SLC60A1, SPRTN, STIL, TESK2, THOP1, TIMM17B, TMEM25, TMEM45B, TSLIG3B, USP46, UXS1, WDR89, ZMYM1, ZNF24, ZNF680, ZNF75A, ZNF821
Column: Supplementary_Data2.pdf-27-FASTK

Genes (59): AMBRA1, ANKFY1, ARHGAP35, ASPN, BRD3, BTG3, CATSPERT, CENPC, CPB2, CPSF3, CSTF1, CTSA, DCAF11, DECR1, G6PD, GAPVD1, GFUS, GGT1, GIMAP2, HAX1, HEATR5B, ITSN1, KPNA1, KRCC1, KRT10, MARCKSL1, MPV17, NCOA4, PCDH1, PDGFC, PEX7, PIP4K2B, PNMA2, POLR1H, PRKRIP1, PSMB5, PUSL1, RBM43, RNPEP, S100B, SCART1, SH3BGRL2, SLC30A9, SMARCA5, SSPN, SYF2, TATDN3, TIMELESS, TRAF6, TRIM62, TSPAN17, TSPAN3, UBR7, ULK2, USP40, YIPF3, ZCCHC4, ZNF280C, ZNF41
Column: Supplementary_Data2.pdf-28-MTM1

Genes (58): ABCA7, ABI1, AFF1, ARSJ, ATP6V0E1, BIVM, CAPN10, CCDC68, CD164, CD74, CDR2L, CLDN7, DBF4B, DHX35, DIP2C, DNAJC1, GDAP2, HPS6, IL6R, LPCAT1, MARK2, MAVS, MBOAT2, MEAF6, MICAL2, NAPEPLD, NAT10, NKAP, NMI, OPN3, ORC4, PIGC, POLR3C, POU2AF3, PRR14, PSMD6, RABGGTA, RASEF, RBM25, RNF5, SACM1L, SARM1, SBNO1, SF3B6, STAMBP, STYXL1, SUCLG1, SUOX, TM9SF4, TMEM175, TPR, USP13, VPS8, WIPF2, WWP1, ZBTB1, ZNF282, ZNHIT3
Column: Supplementary_Data2.pdf-29-PHETA1

Genes (58): AGAP3, AKR1E2, APBB2, ARHGEF28, BRAT1, CD1B, CLPTM1L, CPT1B, CYP4A22, DCTD, DNAJC25, ENDOV, FBXL17, FBXO4, GLTP, GMIP, HLA-DMB, HOMEZ, ILDR1, KRT7, NCOA5, NELFA, NEURL4, NKAPD1, NLN, NT5C3B, PARP2, PEMT, PLCG1, PRDM15, PREPL, PRKRA, PRR12, PTPRK, RAB11FIP4, RARS1, RENBP, RFXANK, SEPTIN10, SETD2, SETDB2, SFXN3, SIRT1, SMARCA4, SRRD, SYMPK, TBC1D25, TBK1, TMEM87A, TMPO, TRAK1, USP9X, WWP2, XRCC3, ZMPSTE24, ZNF250, ZNF335, ZNF81
Column: Supplementary_Data2.pdf-30-TAOK2

Genes (59): ALG12, ARHGAP31, ARMH3, ASXL2, BCL2L15, BMPR2, CADPS2, CERS4, CLINT1, CRAT, CRLS1, DEPTOR, ECPAS, EDEM2, EIPR1, ERBB2, ERLIN2, FA2H, FAM234A, FEZ2, GOLGA7B, HAUS6, HCFC1, IGSF3, IKZF5, IYD, LAMTOR1, LURAP1, MBD6, MCU, MIOS, MTAP, MTMR1, NAPSA, NHP2, NSF, PARP10, PELI2, PIGO, PPFIBP2, PPP1R16A, SCAPER, SCMH1, SETD3, SF3A3, SLC19A1, SLC6A9, SNRNP40, SOS2, TANC2, TBCE, TNRC6A, TP53INP1, TRIM56, UBE4A, VEZT, VIPR1, ZBED5, ZNF714
Column: Supplementary_Data2.pdf-31-RHOF

Genes (60): ABCB8, ABI2, ANAPC1, ANO10, AP2B1, ARHGEF2, ATAD2B, ATF6, ATP5PF, BNIPL, CHD8, CMTR2, CUEDC2, DCK, DENND3, DHODH, DLL4, DRAM1, EIF2B5, ENO3, ERG28, EYA3, GCN1, HIP1, LGALS4, LRRC20, LYSMD3, LZTS2, NR2C2, NR3C1, NUBP2, NUDT22, OGFR, OXNAD1, P3H1, P4HA1, PRCC, PRPF39, PTGFRN, RAB13, RAF1, RNF111, RNF115, SDC2, SEC11A, SLC12A9, SLC39A10, SMAD2, SNAPC3, SNX15, SOX13, STAU2, STX6, TET2, TMTC3, TMTC4, TSG101, VAPA, WRNIP1, ZNF146
Column: Supplementary_Data2.pdf-32-STXBP3

Genes (58): AP3B1, BOD1L1, BUD23, CD302, CDK10, CEP57L1, CLN3, CTSK, CUL7, CX3CL1, DCAF6, DICER1, DPAGT1, DRG2, EEF1AKMT2, EIF3I, ELOVL7, ETV5, ETV7, FAM53A, FASTKD1, FER, FNBP1L, GABRB3, GALNT12, GEMIN7, GRSF1, GSTO1, HTATIP2, ITPK1, KIF16B, LAMTOR3, MAPK13, MFSD1, MTNR1A, NEURL2, NTAN1, PCID2, PIR, PLCH1, POLD3, RAB38, REPIN1, RNF20, SGPP1, SLC25A15, SLC44A3, SLC49A3, SLC71A2, SMIM8, SPNS2, SUMF1, TCEA3, TMEM131, TOMM6, ZBTB45, ZNF33B, ZNF688
Column: Supplementary_Data2.pdf-33-RFT1

Genes (59): ABHD17C, ARHGEF17, ASAP3, CASP3, CCDC107, CCDC97, CCNC, CFAP97, CHMP3, CLK2, CXXC4, DACT2, DDX60L, DLG3, DNASE2, EIF4E2, FAM8A1, FRK, FUBP1, GNPTAB, GOSR1, HEATR6, HTT, LARGE2, MIEN1, MR1, MYH14, PALS1, PFDN6, PGAM1, PHKA1, PHKA2, PLEKHF2, PPARGC1B, PRKAA1, PTBP2, RAD50, RYK, S100A10, SCAMP4, SDCCAG8, SFXN4, SKAP2, SLFNL1, SMC2, SNX19, SOCS5, SPAG5, STK38L, STS, TEC, TTC23, UPRT, UROS, VANGL2, ZBTB44, ZNF653, ZNF765, ZNF865
Column: Supplementary_Data2.pdf-34-ZNF675

Genes (59): ABHD18, ALPL, AP1G2, ASL, BLZF1, CD46, CHP1, CHUK, CSF3R, CUTC, DCAF15, EEF1E1, EIF2AK2, EML4, ERCC6, ESF1, FKBP15, FUCA2, GSTCD, HACL2, LAP3, MANBA, METTL22, MGAT4B, MGST3, MTMR4, MVP, NOL10, NR3C2, NUP160, PHF12, PLOD1, PON1, PSD3, PSMB7, RAB11FIP5, RANBP6, RBBP7, RMDN2, RNF208, SHANK2, SP3, SPHK2, SPRED2, ST7, STXBP4, SUFU, SYNJ1, TBL1XR1, TBXT, TCF19, TLCD5, TRAPPC13, TRIP4, TSPAN31, TSPYL5, VRK3, ZFHX3, ZNF224
Column: Supplementary_Data2.pdf-35-KLF5

Genes (59): ABCB6, ACAD8, ATRX, BCAS3, BEND7, BICRAL, BRD9, CABLES1, CBX8, CCDC32, CDC50A, CDK13, CNP, COPS7B, CPAP, EED, EIF3E, EPB41L1, EXOSC7, FAM241B, FBXL5, FMR1, GLO1, GTF2H3, HPCAL1, HSD17B8, INPP5K, KRIT1, LST1, LYSMD2, MACROD2, MASTL, MOCOS, NPAT, ORMDL2, PABPC1L, PARN, PDE4DIP, PDIK1L, PLEKHH3, PNKP, PPP1R13L, PRKAG1, PSMG4, PSTK, PURA, PXMP4, SCX, SUMO3, TIMCC, TM9SF1, TMEM115, TRAF5, TRMT5, VPS13B, XPNPEP1, ZNF740, ZNF750, ZNF763
Column: Supplementary_Data2.pdf-36-PTPRA

Genes (59): ACIN1, AHR, ALG9, ANAPC7, ARFIP2, ARL8A, BOLA1, CASP7, CASP8AP2, CCNT2, CEP19, CHD9, COL5A1, CYFIP1, DENND4B, DNAJA3, EGF, EIF2AK1, GAB2, GGT6, GJB1, GOT1, GPATCH2L, HSD17B4, ITGA2, ITGAM, JTB, KLHL20, MCRIP1, MED21, MOSMO, NAA25, NDUFA3, NOC2L, NUDT13, PDPR, POLR3B, PREP, PRSS22, PTPN12, RHOD, RNF146, RNF215, SAP30, SCO1, SNTB1, SP100, SP140L, TDP2, TLCD1, TMED3, TMOD3, TNFRSF14, TRIM2, UBA5, VKORC1L1, WDR62, ZNF706, ZNF784
Column: Supplementary_Data2.pdf-37-NSFL1C

Genes (59): AFG1L, AHCYL2, ATP6V1G1, BABAM1, CARD16, CHD6, CHMP5, CPAMD8, CRTC2, CTDSPL2, CTSS, CXCL14, CYP4F11, DCTPP1, FAHD2B, FAM120A, FNIP2, FXYD3, GCNT3, GET3, GPR155, HS1BP3, HS6ST2, IGIP, KCTD9, LMBRD1, MED23, MGST2, MMGT1, MPP7, MTX3, NCOA6, NUP43, PIGS, PNPLA7, PSMB9, PSMD2, RLF, RNASEH1, RNF44, RUFY2, SETD7, SFT2D2, SOAT1, SPIDR, STK25, TAX1BP3, TBC1D17, TEX9, TMEM120A, TRAPPC6B, TRMT2B, TRPM7, TUBA4A, TXNIP, UQCR11, UTP6, ZNF317, ZSWIM3
Column: Supplementary_Data2.pdf-38-TNS3

Genes (59): ADAMTS16, ALDH6A1, AP5B1, APBA3, ARHGAP42, BAZ2B, BROX, CACNB1, CD320, CNTRL, COA3, CTSF, DAB2IP, DLG1, EIF4E3, FUT8, FZR1, GALNT4, GSK3A, HIVEP3, IFRD2, IRX1, LRRC36, LRRC75B, LYRM7, MAF1, MAML2, MED24, METTL3, MXI1, PLA2G1B, POLD2, PPA2, PPCDC, PRKD3, RAD17, ROCK2, SLAIN1, SLC46A1, SMARCA1, SNRPA, SSNA1, STARD3NL, STX1A, TANC1, TCF12, TES, TMEM205, TMEM64, TPRN, TRAK2, TRIM4, TRIM52, TTC39A, VBP1, ZBED8, ZBTB20, ZNF586, ZNF793
Column: Supplementary_Data2.pdf-39-LGALS3BP

Genes (60): ACTR3C, AIMP2, ALG11, ANO9, BANK1, BTN3A2, CANT1, CERS5, CHTOP, CPNE3, CRCP, CTNND1, CX3CR1, CYP1B1, DDX60, EIF2D, ENO1, ERCC5, ERP44, EXOC6B, EXPH5, F11, GEMIN5, HCFC2, HERC2, HERC6, IPO9, ITPR3, MED10, METTL13, MFSD6L, MPC1, MYOF, NYNRIN, OCIAD1, PAM16, PDCL3, PDZD11, POLR2B, POP4, PPP2R5D, PROCR, PSMD10, RAB4B, RRAS, SHE, SMIM1, SP110, SPATA6L, SUCO, TCTN2, TTC12, TTC3, UFC1, UQCRC2, WASHC4, ZMYND11, ZNF503, ZSCAN16, ZSCAN9
Column: Supplementary_Data2.pdf-40-TRIM47

Genes (60): ACAD10, AGA, ANOS1, ARL1, ASIC3, ATP6V1H, B3GAT1, BST2, CCND3, CCPG1, CRYBG1, DAXX, DDX19A, DMTN, EPM2AIP1, EPS8L1, FAM149B1, FAM50A, FASTKD2, FBXL3, FEM1B, FEM1C, FYRD1, GNPDA1, GPRIN2, LNPK, MACROD1, MGAT4A, MTIF3, NSD2, OLR1, PAK6, PIGQ, PRKCI, PROCA1, PRPF40A, PRXL2B, RABEP2, RAE1, REST, RHPN1, RNF141, SETD1A, SHLD1, SLC12A2, SMIM14, SNED1, SNRPF, TMEM33, TSEN54, TUBGCP4, TUT1, TXNL1, UNC5CL, VAMP7, VAMP8, WDR44, XPR1, YJU2, ZBTB24
Column: Supplementary_Data2.pdf-41-PHKB

Genes (58): APLP2, AQP1, ARPC3, ASPH, ATP13A1, ATP5F1E, BSG, CD58, CD63, CDH1, CELF1, CHCHD2, CNN3, COL1A1, COL1A2, COL3A1, DR1, EPCAM, FBP1, GNAS, GOLM1, GPRC5A, GPX4, HNRNPC, HSP90AA1, HSPA5, HSPB1, ICAM1, KRT8, LGALS3BP, LPCAT1, LYZ, MIF, NIPSNAP2, NPC2, PABPC1, PCBP2, PPDPF, PRELID3B, PTGES3, RAB5IF, RAC1, ROMO1, S100A10, S100A11, SAT1, SCD, SEC61G, SOD1, SQSTM1, TACSTD2, TAGLN2, TMBIM6, TMC5, TXN, VDAC1, VDAC3, WIPI2
Column: Supplementary_Data2.pdf-42-ACTR3B

Genes (57): APRT, ASCC3, ATP6V1C2, CCP110, COL11A1, COL6A3, CPNE1, DIPK1A, DOC2A, DSP, EEF1A2, EGFR, EVI5, GDE1, GLB1L3, GOLGA7, HABP2, HIF3A, HOOK3, HOXC10, IFI27, IL37, INAVA, JPT1, LRRC15, LTF, LY6K, MMP13, MTF2, NDRG1, PEDS1, PIP, PLAT, PLOD2, PRAME, PRB3, PRB4, PRR4, QPRT, SEZ6L2, SLC2A1, SLC39A4, SLC6A3, SMC1B, SPMIP8, SPP1, SYT17, TAC4, TFPI2, TMC7, TMED5, TNNI3, UBE2V1, VAMP5, VAMP8, VSIG1, WFDC3
Column: Supplementary_Data2.pdf-43-DCAF12

Genes (56): ABCC5, ATP5PD, AURKAIP1, AVIL, BMP8A, BPIFB2, CEACAM1, CHMP4B, CIAO2B, CILP, COX6A1, CRIP1, DEK, DPM1, ERO1A, FADS3, FANCA, FNBP1L, GINS4, H2AC13, IQCK, KRT18, LRRN4, NDUFS6, NEDD8, OAZ1, P2RY6, PALM3, PDIA6, PLCH2, PNN, POLR2F, RAB5A, RASA2, RHOA, RHOV, RNF114, RNF170, RRAS2, SERPINA3, SET, SLC16A3, SLC31A1, SPDYC, ST14, SUMF2, SURF4, TCN1, TIMM8B, TMEM45B, TNFRSF12A, TPD52, TRAM1, VKORC1L1, YPEL3, ZNF431
Column: Supplementary_Data2.pdf-44-CLDN3

Genes (60): ABCB9, ACSL1, ALDOC, ATP6V1E1, BANF1, BEX3, BEX5, CERS4, CHCHD10, COL6A1, COMTD1, COX17, DDX27, DENR, DRAM1, DSN1, DYNLL1, EDF1, ERH, ERI2, FNDC3B, GCLM, GDPD3, H2BC17, H2BC5, HOXC11, HSPA1A, IFNAR1, IFNGR2, KDELR2, LUC7L, MELK, MMP12, MROH1, NDUFA8, NECTIN4, PA2G4, PARD6B, PHKG2, POLB, PPP2R5C, PSME2, PTK2, PTK6, RAB25, RTRAF, SCAND1, SLC26A9, SLC41A2, SOHLH2, SPAG4, TLCD4, TMED2, TROAP, TSPAN13, UBE2I, VOPP1, WDR45B, ZNF75A, ZWINT
Column: Supplementary_Data2.pdf-45-TOMM5

Genes (57): AHSA1, AK4, ANTKMT, BARX1, CD9, CDKN3, CENPN, CLDN7, COQ7, COX14, COX7A2, DDT, ERP29, FAM219A, FKBP3, GPAT4, GPT2, GREM1, GRSF1, GSE1, H2AC8, HOXC9, HSD17B11, HSPE1, IKBKB, KIF25, LPO, MTDH, NFX1, OMD, PDCD6, PIP5KL1, POLR2C, POSTN, PPP1R14D, PRC1, PSPH, RBM8A, RHBDF1, SEPHS2, SERP1, SLC22A31, SLC25A36, SLC4A11, SLIRP, SMOC2, SPINT1, SRP54, STX16, TMEM135, TMEM253, TNNC2, TOP2A, TPX2, UBC, VPS35L, XPOT
Column: Supplementary_Data2.pdf-46-METTL26

Genes (57): AK1, ANGPTL4, ATP5F1B, AZIN1, BOLA3, CD164, CENATAC, CEP20, CFAP45, CFDP1, CILP2, COX5B, COX8A, DDRGK1, DDX23, DLGAP4, DRAP1, EIF4G2, EZR, FZD6, GGCX, GJB2, GRINA, GTF3C6, H3-3B, IFITM3, ISCA2, LGR4, LMO3, LUM, MUC5B, NCCRP1, NDRG4, NETO1, NUTF2, OSMR, PDCD5, PDGFA, PTX3, RAB5B, RAD54L, ROS1, SEC23A, SFRP2, SIVA1, SNRPG, SRSF5, SSR2, TBC1D9B, TMPRSS4, TRA2B, TXNDC11, UBE2C, VCAN, VPS29, ZG16B, ZNF385A
Column: Supplementary_Data2.pdf-47-TCF25

Genes (57): AGPAT2, ANKRD37, AQP3, ARF3, ARF4, ASF1B, ATP11A, BCKDHB, BRDT, CA2, CCDC18, CD207, CEP135, CHTF18, COMT, DNTTIP2, ENDOV, EPB41L4B, FTH1, GJB7, GLS, GOLGA5, HNRNPA2B1, HNRNPH1, JSRP1, KHDC4, LAD1, LTB4R2, MAPK10, MAPRE1, MUC13, NAP1L4, NCAPH, NDUFA12, NPEPL1, P4HB, PATJ, PHF20, PNLDC1, PRSS22, PTPN13, PXMP4, REEP6, RHPN2, SC5D, SDC1, SLC12A7, SMC4, SSBP3, TOX4, TRAPPC5, TRAPPC6B, TWF1, USP13, VDAC2, VEZT, XKRX
Column: Supplementary_Data2.pdf-48-SLC25A35

Genes (59): ANO9, ASPHD1, BPIFB1, C4BPB, CAP1, CDC20, CDK12, CGN, CIT, CKB, CLTA, CNPY2, COA8, COL10A1, COPZ1, COX4I1, CYCS, DAD1, DUSP23, GADD45GIP1, GAN, GGH, H4C4, HELLS, HNRNPAB, HOXA10, HOXB13, IL22RA2, IQGAP3, KCNJ15, KPNA2, MICOS10, NARF, NKX2-8, NOP9, PAPOLA, PCDHGB5, PGK1, PPP1R13B, PRDX4, PSMD10, PTBP3, RABGEF1, REEP5, RFC5, RPN2, SELENOH, SMARCB1, SRD5A3, TMEM265, TRAPPC2L, TRIP13, TRNAU1AP, UBAP1, UBE2R2, UBR5, UQCC3, ZNF346, ZYG11A
Column: Supplementary_Data2.pdf-49-MTG1

Genes (60): ABCD3, ACAD8, ADAM12, ANLN, ATP5ME, ATP6V0D1, CLIP1, CST6, DNAJB1, DNAJC21, ECM1, EEF1AKMT4, ENHO, EPS8L2, ERBB3, FAHD1, GINS1, GLRX3, GNB1L, H1-5, HEY1, HNRNPF, HOXC6, IL10RB, IL1RN, IPCEF1, MAP3K13, METTL3, MFAP5, MS4A2, MTUS1, MYRF, NDUFA13, NTMT1, ODF2L, ORMDL3, PBK, PCLAF, PET100, PFKP, PGAM1, PMEPA1, PRPF6, SERF2, SLC24A2, SLC60A1, SMARCE1, SMPD3, SPINK2, SUPT16H, SYNGR2, TBXT, TMEM179, TRIQK, TXNDC17, UBE2V2, UQCRQ, WNK1, YIF1A, YWHAQ
Column: Supplementary_Data2.pdf-50-TRA2A

Genes (60): ACER2, ACHE, ALG14, ALYREF, ARL1, ATPSCKMT, BCLAF3, CATSPERT, CDC7, CENPE, CERCAM, CPSF6, CYB5B, DENND10, EEA1, ESRP2, FADS2, FNDC1, GFUS, GNGT1, GPRC5B, GSDMB, H3C8, HOXC8, HSPA1B, ITFG1, KNOP1, KRT10, LGSN, MALL, MKI67, MYCN, NCKAP1, NELFCD, NPEPPS, OCIAD2, OLFML2B, POLE2, PSMB1, RAD51AP1, RMDN1, S100A1, SKAP1, SLC39A11, SPAG1, SPATA33, SPOCK1, SURF2, TARS1, TCF15, TCP1, TM9SF1, TMEM184A, TRAP1, TREM1, WDR90, YTHDC1, ZNF217, ZNF493, ZNF99
Column: Supplementary_Data2.pdf-51-CDC45

Genes (60): ARRDC1, BID, BNIP3L, CCNL1, CENPA, CHMP5, CNOT7, COL5A1, COX6C, DAPK3, DPCD, EIF4G1, EMP2, ESR1, FAM120A, FAM162A, FAM3D, FBLN2, FCGBP, FOXM1, FUT8, GLCCI1, GOLGA3, GRIN2D, GSTP1, H2AX, H3C10, IFI6, IL1RAP, ISG15, ITGA3, KRT80, LDAF1, LMF1, MBIP, MSI1, NDUFA7, NKX2-1, NUCKS1, NUDC, PITX2, PLA2G10, PLCXD1, PSMA1, RHOXF1, RIDA, SKP2, SLC7A5, SLC9A8, SMC5, SNX6, SRP19, STRAP, TAX1BP1, TFF1, TMEM248, TRNP1, TYW1, WDR54, ZBTB38
Column: Supplementary_Data2.pdf-52-EFNA1

Genes (58): ABHD12, ACTR10, ADCK5, AFAP1L2, APP, ARFGEF2, B3GNT3, BAIAP2, CCDC47, CDK10, CENPU, CHAD, CSTF3, DLGAP5, DPP9, DUSP6, ECE1, ELF3, EPHA2, FAM234A, FPGS, GLMN, GPD1L, GRHL2, GSS, H2AC11, HS3ST6, KIF18B, LARP4B, LGALS3, MFSD2A, MYEOV, NECAB3, ORC6, PCP4L1, POR, PPIL2, PPP2CB, PRPSAP1, PRR13, PRSS8, RAB18, RALGAPA1, RAMP1, RBM39, RFC4, RPN1, RSRC1, SURF1, TAF1B, TICRR, TMEM106C, TMEM70, TOPBP1, UBE2J2, UCKL1, VAPB, VWA1
Column: Supplementary_Data2.pdf-53-ABAT

Genes (60): AKR1E2, ALG5, ALPG, ATG101, BCAT1, BEX2, BIRC5, CCN4, CCNA2, CDCA8, CENPF, CENPP, CEP55, CIB1, COA3, COL18A1, COL5A3, COPG1, CTHRC1, EFNA2, EPB41L1, FBXL20, FCHO1, FER1L5, FGD6, IFNAR2, IFT43, ITPKA, KISS1R, LAMB3, LMX1B, MIGA2, NKX3-1, NUSAP1, OGDHL, OGN, PAX9, PPP2R3C, PSMB7, PSMD7, PSME1, RAB2A, RAB40C, RMI2, RTEL1, SKA3, SLC11A2, SLC50A1, SMIM19, SNX4, STX1B, TMEM120B, TMEM230, TPSB2, TRIM59, UQCC1, VEGFA, VRK1, WEE1, WNK4
Column: Supplementary_Data2.pdf-54-BAZ1A

Genes (51): ABCA12, AGO2, AIFM3, ANXA1, ARFRP1, B2M, BORA, BPIFB1, CCNL2, CDCA3, COX19, CYP26A1, DNAJB11, EREG, ERICH5, ERN2, FBP1, GLRX5, GOLM1, HSPA5, HSPB1, IDI1, IDO1, IFI6, IL20RB, LANCL2, LCN2, LGMN, MUC16, MUC4, NDRG3, PTPMT1, PYM1, REXO5, RNF213, S100A14, S100A2, S100A6, SCGB1A1, SCGB3A1, SF3B5, SPC24, SPTB, STIL, TBX18, TCTN1, TRAF4, WARS1, XRCC4, ZNF367, ZNF738
Column: Supplementary_Data2.pdf-55-PPP4C

Genes (50): ADGRF1, AGR3, ANKRD36C, B3GNT6, CCDC187, CD74, CFAP157, CFAP45, CLDN4, CRIP1, CXCL13, CXCL9, DRC1, DTX2, EFNA5, HLA-DRB1, HLA-G, HS6ST2, IFI27, ITPKA, KRT7, KRT8, KRT80, LAMB3, LTB, LTK, MAPK15, MET, MMP9, PCP4L1, PCSK9, PPP1R14C, PRR29, PSAP, PSMB9, PTGES, PTGES3, RBM42, ROPN1L, S100A4, S100P, SACK1A, SYT12, TAPBP, TMPRSS11E, TNC, TOX3, UBC, UBD, VSIG1
Column: Supplementary_Data2.pdf-56-ACKR2

Genes (54): ABCA13, AOC1, ARF3, ARGLU1, BATF, BCL2L15, BRINP1, CAPZA2, CATIP, CCDC150, CFAP126, CNDP2, COL17A1, CP, CXCL11, CYBB, DNAH3, DNAI1, EFCAB10, ENKUR, ERICH3, FCHO1, HYDIN, ITGB2, ITGB8, LAPTM5, LRRC46, LYPD5, LYZ, MARCO, MMP12, NOM1, ODAD1, PLAAT4, PLEKHS1, PLTP, PLXNB3, PRRC2C, QPCT, RAB27B, RHOA, RSPH1, SEM1, SERPINI2, SNTN, SPAG17, TFPI2, TRADD, TRIM36, TYMP, VAV3, WDR38, WDR49, XKRX
Column: Supplementary_Data2.pdf-57-ARHGAP40

Genes (14): AREG, CFAP43, CIBAR2, CPNE4, CYP3A5, ETV7, H2AC7, MORN5, MSMB, MZB1, PCDH7, POU2AF1, RASAL1, SCIN
Column: Supplementary_Data2.pdf-58-ALOX15

Genes (56): ABCA13, ACSF2, ACSM3, ADPRHL1, ASB16, BRINP1, CALML5, CAPS, CCDC78, CCL21, CHL1, DCN, DDRGK1, DERL3, ECM1, EHHADH, ENTPD3, FBLN2, FOXC1, GABRP, GSN, GSTO2, IGSF9, IVL, KRT16, LANCL3, LTF, LYSMD1, MAPK15, MESP2, MND1, MROH2A, MUC21, MYEOV, NECTIN4, NUP210L, PAQR6, PCDH7, PCP4L1, PDE4C, PLA2G4F, POSTN, POU3F2, PRB4, PRR36, S100A6, SKA2, SLC44A5, SOX4, SRPX2, STAB1, SYT2, THBS2, THY1, TMEM52, ZSCAN32
Column: Supplementary_Data2.pdf-60-HES4

Paper: PMC12486367 (part 1 of 9)
